Paper: PMC8072156
Gene lists read by software from the paper's tables and supplementary files (Rummagene). Names were converted to human gene symbols, whatever the organism studied; row order is not kept.

Column: fimmu-12-653755.nxml--Symbol
Caption: by the CCK-8 assay ( Figure 1 ) and upregulate cell proliferation-related genes ( **Table 2**)  The relative expression of the differentially expressed genes in the corresponding key pathwaysCDK2CDC6ORC6ORC1CDC25ACDC45CHEK1CHEK2CCNA2CCNB2MCM2BUB1BMCM7CCNE1ESPL1IL12BTLR4TLR3IRF3AKT1STRAPCDK1GADD45AGADD45B
Genes (24): GADD45A CCNA2 CHEK2 CDK1 CCNE1 STRAP CDK2 ORC6 BUB1B CDC25A AKT1 GADD45B IRF3 CDC45 TLR4 ORC1 MCM2 TLR3 CHEK1 CDC6 CCNB2 MCM7 IL12B ESPL1
